Source: Rummagene, which extracts columns of genes from supplementary tables. Genes are given as human symbols even where the study used another organism, and not in the table's order.

Genes (19): GSR, PRDX1, GSTM1, HMOX2, GPX2, GCLM, GSTM2, HMOX1, ME1, G6PD, TXNRD1, PGD, GSTM3, SLC7A11, GCLC, IDH1, FTH1, FTL, TXN
Column: nihms907407.nxml--Unnamed_0
Caption: RNAseq on BT474 persister cells and drug naïve parental cells (Extended Data Tables 1, **2**)  Expression of Nrf2 target genesRNAseq data for Nrf2 target genes in BT474 parental and persister cellsNRF2Iron sequestrationFTLFTH1HMOX1HMOX2Glutathione utilizationGPX2GSTM1GSTM2GSTM3Quinone detoxificationNQ01NADPH productionG6PDPGDME1IDH1Glutathione production and regenerationGCLMGCLCGSRSLC7A11Thioredoxin production, regeneration and utilizationTXNPRDX1TXNRD1

Paper: PMC5933935
